Paper: PMC12064653
Gene lists read by software from the paper's tables and supplementary files (Rummagene). Names were converted to human gene symbols, whatever the organism studied; row order is not kept.

Column: 41698_2025_926_MOESM1_ESM.docx-3-Supplementary_Table4_The_antibodies_used_in_the_study
Genes (7): CDK4 CDK6 GADD45A GAPDH SHMT1 SHMT2 TP53
